Paper: PMC9117817
Gene lists read by software from the paper's tables and supplementary files (Rummagene). Names were converted to human gene symbols, whatever the organism studied; row order is not kept.

Column: main.nxml--Unnamed_0
Caption: BGI Genomics (Shenzhen, China). The primer sequences used in the experiment are shown in **Table 2**  Primers for Mice and Human BeingsMouseMBL2p21p53MMP2MMP9MMP13IL1βIL6IL8CXCL1CXCL10CCL2CCL5α-SMACollagen IFibronectin1Timp1β-actinHumanFibronectin 1TIMP1
Genes (12): CCL5, CXCL10, CCL2, MBL2, IL6, CXCL8, MMP9, MMP13, TIMP1, TCEAL1, CXCL1, MMP2
